Paper: PMC11575839
Gene lists read by software from the paper's tables and supplementary files (Rummagene). Names were converted to human gene symbols, whatever the organism studied; row order is not kept.

Column: mv-v30-268.nxml-Table_1-Gene
Genes (57): KIF1A TRAP1 YWHAH RPE65 OGA DBI ANP32E ZW10 PGD ETF1 CAPN2 GLMN RPL15 PARK7 LASP1 HACD3 BUD31 ARL2 FABP3 CAD ABLIM1 NUCB2 PCMT1 TSG101 ADNP DDB1 RPL6 MAP2 VPS26A WDR5 NAA10 TTR ARPC5L RHOA CDC37 PRKACA FAAH C3 TUBB6 HSPH1 PHPT1 KPNA4 USP7 RBM39 PSMF1 AAK1 ANPEP RPS17 KPNA1 TNPO2 VGF DNAJB1 GMFB LRP1 CCT2 NOMO2 CCNY
